Paper: PMC12313483
Source: Rummagene, which extracts columns of genes from supplementary tables. Genes are given as human symbols even where the study used another organism, and not in the table's order.

Column: fendo-16-1585859.nxml-Table_1-Gene
Genes (22): ABCA1, CPS1, CYP24A1, DHCR7, FDPS, GPAM, HSD17B11, KIF20B, KLHL8, LDLR, LTA4H, MMADHC, NADSYN1, NRIP1, PFDN4, PIP5K1A, PSMA1, RETREG3, RHOA, SDR42E1, TFDP2, USP1

Column: fendo-16-1585859.nxml-Table_2-Gene
Genes (17): CXCL8, CYP24A1, DHCR7, FDPS, HERPUD1, HSD17B11, LDLR, LIPG, MGAM, NRIP1, PCSK9, PEX10, PIP5K1A, SDR42E1, UNC5CL, VGF, WIPI1

Column: DataSheet1.pdf-0-Unnamed_0
Genes (18): ABCC2, ADGRF1, DKK1, DST, H3C15, LRP1B, MAL2, MAN1A1, MTHFD2, PAM, PDLIM5, PPFIBP1, PSAT1, RGS5, SCG2, SOX4, TPBG, WNT16

Column: DataSheet1.pdf-1-HIST1H2BJ
Genes (26): ASNS, EHF, EREG, FAM3C, H1-2, H1-4, H2AC11, H2AC12, H2AC14, H2AC18, H2AC19, H2AC7, H2BC12, H2BC17, H2BC18, H2BC26, H2BC5, H3C2, H4C15, INPP4B, ITGA2, SLC7A5, TFRC, THSD4, UBE2H, ZNF704

Column: DataSheet1.pdf-2-DENND5B
Genes (29): ADGRG6, ANXA3, ATAD2, DDX21, EIF2S2, EZR, FASN, H2AC13, H2AC17, H2AC4, H2AC6, H2AZ1, H2BC21, H3C10, H3C12, H3C4, H4C14, H4C2, IARS1, IDI1, INSIG1, MAD2L1, MEF2C, PCNA, PLAT, RRM2, SLC7A11, TFDP2, ZFP36L1

Column: DataSheet1.pdf-3-MCM4
Genes (17): AREG, CTNNAL1, CYCS, EPS8, H2AC25, HSPA9, ID3, LRRC59, MPP7, NUP58, PERP, PTP4A1, RALGAPA1, TMEM200A, TP53INP1, TRIB1, TUBA1C

Column: DataSheet1.pdf-4-Unnamed_0
Genes (30): ABHD10, ACSL5, ACTN1, AKAP12, ALDOA, ALDOC, APRT, CFL1, CYB5R3, EIF4B, FASN, GSTP1, H2BC12, H3C15, H4C1, LARP4, MACROH2A1, MAP4, PDLIM5, PEBP1, PFN1, PNP, PSMA2, RPL11, RPL35, RPS12, RPS24, RPS4X, USP10, YWHAE

Column: DataSheet1.pdf-5-MTAP
Genes (28): ATP1A1, ATP5PO, CAD, CLTC, EIF6, FABP5, HMGB1, HPRT1, HSD17B10, LMNB1, PDIA3, PGK1, PHB1, PPIA, PSMA3, PSMA7, RPL12, RPL23, RPLP1, RPS11, RPS26, SLC2A1, SNRPD3, SRP14, SRSF3, USP5, VARS1, YWHAB

Column: DataSheet1.pdf-6-ANXA5
Genes (26): ACTC1, ARPC4, ASPH, BTF3, CDCP1, DDOST, EIF5A, FKBP4, GNAI2, HNRNPH3, KIF5B, NUDT21, PARK7, PFKP, PHB2, PSMD3, RCN1, RPL10A, RPL17, RPL22L1, RPL30, RPL9, RPS13, RPS16, SLC16A3, TOMM22

Column: DataSheet1.pdf-7-YWHAG
Genes (25): CAP1, CDV3, CHORDC1, CTSD, DPYSL2, EIF4G1, EIF4H, EIF5B, ITGA6, LMNB2, MYL6, NHERF1, NUP155, PGAM1, PRDX1, PSMA1, PSMB3, RAB11B, RPL15, RPL18A, RRBP1, SNRPA1, TCERG1, U2SURP, UNC45A

Column: DataSheet1.pdf-8-AIFM1
Genes (26): ACLY, ARHGDIA, CD109, COPA, DIAPH1, DSG2, EBP, EEF1A1, GPI, HYOU1, IDH2, LMNA, NASP, PDP1, PFAS, PRDX6, PSMA4, PSMB2, RANBP2, RPA1, RPL24, RPS18, SNRPD1, TPI1, UPF1, ZYX

Column: DataSheet1.pdf-9-Unnamed_0
Genes (23): ABCC2, ATF3, CPA4, CXCL8, DDIT3, ENC1, EPHA2, GADD45A, GALNT5, GEM, HSPA5, IFIT2, LTN1, MAFF, MT1E, NT5E, PLAUR, PPP1R15A, RELB, SDR42E1, SERPINE1, TACSTD2, TNFRSF12A

Column: DataSheet1.pdf-10-JUN
Genes (25): BDNF, CSRNP1, CYP24A1, GADD45B, HERPUD1, ID3, IFRD1, LAMB3, MAN1A1, MANF, MXD1, NFKB2, PHLDB2, PTPRH, RIOK3, RNF141, SDC4, SFN, SOX4, SRXN1, STMN1, TRIB1, VGF, ZMYM5, ZNF704

Column: DataSheet1.pdf-11-TXNRD1
Genes (21): AREG, CBX5, CD55, CHML, CYB5B, CYP4F11, DUSP6, ETV1, GPAT3, HMOX1, HSP90B1, HYOU1, KRT15, LPIN1, LURAP1L, MAP1LC3B, PARD6B, PDE4B, SYNE2, TIPARP, UPP1

Column: DataSheet1.pdf-12-UBC
Genes (14): CRELD1, DDR2, DNAJC27, FAM111A, HBEGF, HMGCS1, ITPKC, LAMC2, LDLR, MKX, OASL, SLC25A25, TFE3, TMEM225B
